Paper: PMC12365892
Source: Rummagene, which extracts columns of genes from supplementary tables. Genes are given as human symbols even where the study used another organism, and not in the table's order.

Column: Supplementary_Data2.pdf-1-Gene_symbol
Genes (30): FADS3, ADA, ITGA6, KLF7, FN1, ITM2C, GNA12, ARSI, DUSP9, B4GALNT1, DKK1, DCBLD1, AGTRAP, ITGA5, LGALS1, ITGA3, FOXD1, IGF2BP2, CLMB, INHBA, FST, FSTL3, H2AC19, ECT2, FAP, CXCL8, FSCN1, ANO1, HMGA2, BASP1

Column: Supplementary_Data2.pdf-2-LYPD1
Genes (32): NT5E, SERPINH1, MMP13, PMEPA1, TGFBI, CFAP251, SCG5, STC2, PLOD2, P4HA1, PXN, P4HA2, TNFRSF12A, TNFRSF6B, TPST1, MYO1B, TNFAIP6, UBE2T, TINAGL1, SERPINE1, TENM2, SFXN3, WNT7A, MAGED4, MFAP2, PLAU, RAB32, NRG1, TMEM92, RFC4, MET, MMP14

Column: Supplementary_Data2.pdf-3-Gene_symbol
Genes (10): CLMB, DCBLD1, STC2, SCG5, P4HA1, UBE2T, FN1, PLOD2, RFC4, MAGED4

Column: Supplementary_Data2.pdf-5-Unnamed_0; Supplementary_Data2.pdf-5-Unnamed_1
Genes (28): DAW1, CHN1, GSG1, CDH11, IGFL1, NEFL, KRT86, HSD11B1, HHAT, ECSCR, GJA1, IL6, IL32, CSF2, EDIL3, LYPD1, MAOA, ALOX5AP, LOX, ANKRD1, CAPSL, ANO2, KRTAP2-3, KRT81, BACE2, CXCL1, EDN1, MMP9

Column: Supplementary_Data2.pdf-6-NGF; Supplementary_Data2.pdf-6-ENSG00000134259
Genes (31): TM4SF1, SEC22B, SYT14, TPM1, TDO2, WNT5B, QPCT, SAA1, SRGN, NTF3, SCG5, PRSS23, STK32B, SERPINB2, SERTAD4, RGS4, SERPINE2, SH2D1B, TSPAN2, TNFSF18, TMEM200A, SCG2, UBE2T, PTX3, PTPRR, PLAU, PLAAT4, VIM, UPK1B, NNMT, S100A3
